Paper: PMC4974732
Gene lists read by software from the paper's tables and supplementary files (Rummagene). Names were converted to human gene symbols, whatever the organism studied; row order is not kept.

Column: 12863_2016_422_MOESM2_ESM.docx-0-Candidate_Nearest_genesa
Genes (13): FAM174A, RIOK2, TRIM14, ST8SIA4, PAM, CHD1, LNPEP, GNE, RNF38, CLTA, CPLX1, NANS, RGMB
